Paper: PMC11476115
Source: Rummagene, which extracts columns of genes from supplementary tables. Genes are given as human symbols even where the study used another organism, and not in the table's order.

Column: 12967_2024_5734_MOESM2_ESM.xlsx-Table_S2-Table_S2_Gene_with_Hypermetilation_of_promoters
Genes (299): SRRM4 PHB1 PRELID3A DUSP16 SPACA6 TYROBP SUPT20H ENAH ARHGEF40 USP17L10 CCDC169 ATP6V0A4 COLQ LDLRAD4 CLPB RBFOX3 CD34 CFAP100 ZNF223 GSTP1 CIB3 CDC123 ARHGEF3 C11orf21 INSYN2A EGLN1 CXCL12 TMEM221 SLC1A2 IL17D HPN CYBA PTPN6 CFAP99 GOLGA3 NPY5R NUP42 ZSCAN18 RALGAPA1 LIMD2 SCAF11 RASSF1 POU2F1 WNT10B DMRT2 PAX9 TTC1 TBKBP1 FLRT1 IL6R TLCD3B TSPAN32 TIAL1 TSTD2 BIN2 MYLK PPP1R42 ZBTB37 CASR ABHD14A-ACY1 H2AC14 PLXNC1 UCP2 NOL9 TINAGL1 SIGIRR DYDC1 PSMG2 RNF14 ADD1 ADCY7 MLEC NAV1 NSD1 MELTF SPIRE1 PROC SORBS3 GRK6 PALM2AKAP2 PCDHB2 OSBPL1A LRATD2 DEFB114 AHRR HSPA4L PTP4A3 ZNF618 OR2B6 COL13A1 CPE OTOGL PROP1 ETNPPL ADGRA1 ZNF580 RUMY1 LHFPL2 TAPT1 TTC34 CDH8 MEIS1 SYTL3 RNF123 CCDC181 ABHD14A WDR97 MST1 MMP16 CPNE7 MAFG PLCZ1 NOL11 HYDIN RNASET2 ADCY8 GNB5 MNT FOXO1 DEF6 KRT79 LUZP1 HSF4 DYDC2 TUBB2A STK38L MORN4 PTK7 ARHGAP5 FXYD7 FBP1 SNX31 WDR4 LXN AP3B2 ODR4 ZMIZ1 VILL CALM2 ZIC4 NCOA2 MAPKAP1 PFKP ZEB2 MAGI1 SCAPER CRTAM C19orf18 GPC1 PFKM MICOS10 ZNF540 TRAF5 NYAP2 SULT1E1 ATP8B4 RIBC2 NUP58 NCF4 SLC22A1 ATN1 SHANK2 BHLHE23 LDB3 PROCA1 KAT6A RIPK3 CRYBA1 GAK CCDC169-SOHLH2 HBM GPR35 BTG4 GPRIN2 DGKZ ABHD14B GCSAML PCBP4 PKN1 YES1 LTN1 KIF1A PDE1C H1-7 TERF2 PLEKHA6 CAPZB ARHGAP40 SMC1B KRT7 PTPRM WNK4 P2RX1 SMIM39 BCKDHA HPDL SIPA1 N4BP2L1 ZNF48 ARHGEF38 POLR1B PSMB2 EML1 GASK1B ZFP82 GAREM2 SLC6A3 FRMD1 SLC25A39 P3H3 ZBBX FBXL14 C17orf107 TBR1 LCN10 ITPRID1 ZNF385B VWA5B1 MALL REPIN1 RAC2 AEBP1 TGFB3 LGI4 COL9A2 LRATD1 BLTP3B SNCAIP SAP30L PRAC2 SLC2A9 PLA2G12A DMRT3 KCNQ2 RSPH6A CYTH4 DNMBP ENPP5 MROH1 DDX31 TIE1 MFNG HCN4 AMN ZIC5 SRCIN1 CEP128 TNFRSF6B PRKRA H2BC14 PCSK6 ACAT2 LRRC4 GDNF RTN4 RNF145 PAQR7 JADE2 UGT3A2 EXOC6 CES4A LRRC75A PLEC TBX2 TRIP10 NOL4 COL23A1 KCTD17 GSTM2 GPSM1 HOXA7 ST6GAL2 TTYH3 NRN1 DRD4 H4C9 PTPRQ ARHGAP21 SPG11 IL4R RNF166 NXPE1 ASPG WNT5A CYB5R4 KLHL26 ITPKA PAH DSPP ACSS1 TSLP FERMT3 SELPLG NMNAT3 MACF1 SCPEP1 GCK HS3ST2 ANK3
